Paper: PMC7526447
Gene lists read by software from the paper's tables and supplementary files (Rummagene). Names were converted to human gene symbols, whatever the organism studied; row order is not kept.

Column: jciinsight-5-133225-s091.pdf-3-Caspase_7
Caption: Supplemental data
Genes (7): PIK3C3 PPT1 IL10 ATG7 STING1 IL4 ULK1
